Paper: PMC12663963
Source: Rummagene, which extracts columns of genes from supplementary tables. Genes are given as human symbols even where the study used another organism, and not in the table's order.

Column: pnas.2518190122.sapp.pdf-2-H_CD69
Genes (9): CCL1 CD44 CSF2 ICOS MYC NFKB1 NFKBIZ PCNA TNFRSF18

Column: pnas.2518190122.sapp.pdf-3-Unnamed_9
Genes (5): DNAJA4 DNAJB1 HSPH1 PSMB5 PSMB6

Column: pnas.2518190122.sd01.xlsx-Up_and_down-regulated_genes-Upregulated_genes_PKS3053_IL-33_vs_IL-33
Genes (145): ABHD3 ABHD4 ADRM1 AHSA1 AIFM2 ALDOA ALS2 ANKRD39 ANXA2 ANXA7 ASF1A B4GALNT1 BAG3 BLOC1S2 BRF2 BSDC1 CACYBP CAMK2G CAPS2 CCDC32 CEP126 CHORDC1 CLTB CRY2 CTH CYB5R1 DAP3 DDIT3 DEDD2 DESI1 DNAJA4 DNAJB1 DNAJB4 DNAJC2 DNTTIP2 DOLPP1 E2F6 FAM219A FAM241B FASTKD5 FBXO30 FKBP4 FOSL1 FTL GABARAPL1 GCLM GLA GPATCH3 HMOX1 HSP90AA1 HSP90AB1 HSPA4 HSPA6 HSPA8 HSPB1 HSPD1 HSPE1 HSPH1 IL7R KIAA0319 LIN54 LNPK MAFG MAPRE3 MED31 MLLT11 MSRB1 NAP1L2 NOL3 NPC1 NPLOC4 NQO1 NQO2 NSFL1C ORC3 OSER1 OSGIN1 PELO PGF PIR PLAA POC5 PPID PRR3 PSMA6 PSMB2 PSMB3 PSMB4 PSMB5 PSMB6 PSMB7 PSMC1 PSMC2 PSMC3 PSMC4 PSMC5 PSMC6 PSMD1 PSMD11 PSMD12 PSMD13 PSMD14 PSMD2 PSMD3 PSMD4 PSMD6 PWWP3A REXO2 RHBDD3 RIT1 SAMD4B SELENOK SEM1 SERPINH1 SOD1 SQSTM1 ST13 STIP1 TALDO1 TCP1 TM2D2 TMEM86A TNFRSF10A TTC1 TUBA1C TUBB2A TXNL1 TXNRD1 UBB UBC UBE4B UBFD1 UBQLN1 UBXN4 UCHL1 UFD1 UNKL USP14 VCP VEZT VPS37A ZFAND2A ZNF222 ZNF235 ZNF547

Column: pnas.2518190122.sd01.xlsx-Up_and_down-regulated_genes-Unnamed_2
Genes (144): ABHD3 ABHD4 ADRM1 AHSA1 AIFM2 ALDOA ALS2 ANKRD39 ANXA2 ANXA7 ASF1A B4GALNT1 BAG3 BLOC1S2 BRF2 BSDC1 CACYBP CAMK2G CAPS2 CCDC32 CEP126 CHORDC1 CLTB CRY2 CTH CYB5R1 DAP3 DDIT3 DEDD2 DESI1 DNAJA4 DNAJB1 DNAJB4 DNAJC2 DNTTIP2 DOLPP1 E2F6 FAM219A FAM241B FASTKD5 FBXO30 FKBP4 FOSL1 FTL GABARAPL1 GCLM GLA GPATCH3 HMOX1 HSP90AA1 HSP90AB1 HSPA4 HSPA6 HSPA8 HSPB1 HSPD1 HSPE1 HSPH1 IL7R KIAA0319 LIN54 LNPK MAFG MAPRE3 MED31 MLLT11 MSRB1 NAP1L2 NOL3 NPC1 NPLOC4 NQO1 NQO2 NSFL1C ORC3 OSER1 OSGIN1 PELO PGF PIR PLAA POC5 PPID PRR3 PSMA6 PSMB2 PSMB3 PSMB4 PSMB5 PSMB6 PSMB7 PSMC1 PSMC2 PSMC3 PSMC4 PSMC5 PSMC6 PSMD1 PSMD11 PSMD12 PSMD13 PSMD14 PSMD2 PSMD3 PSMD4 PSMD6 REXO2 RHBDD3 RIT1 SAMD4B SELENOK SEM1 SERPINH1 SOD1 SQSTM1 ST13 STIP1 TALDO1 TCP1 TM2D2 TMEM86A TNFRSF10A TTC1 TUBA1C TUBB2A TXNL1 TXNRD1 UBB UBC UBE4B UBFD1 UBQLN1 UBXN4 UCHL1 UFD1 UNKL USP14 VCP VEZT VPS37A ZFAND2A ZNF222 ZNF235 ZNF547

Column: pnas.2518190122.sd01.xlsx-Up_and_down-regulated_genes-Downregulated_genes_PKS3053_IL-33_vs_IL-33
Genes (14): ACVR1B BCOR CCDC28B COQ2 EDARADD HPGD IRF2BP2 LAIR1 NAA80 PAQR8 PDE4A PSRC1 PTPN6 TP73

Column: pnas.2518190122.sd01.xlsx-Up_and_down-regulated_genes-Unnamed_8
Genes (13): ACVR1B BCOR CCDC28B COQ2 EDARADD HPGD IRF2BP2 LAIR1 PAQR8 PDE4A PSRC1 PTPN6 TP73

Column: pnas.2518190122.sd02.xlsx-Sheet1-Unnamed_0
Genes (663): AARSD1 ABAT ABCA3 ABCB6 ABHD15 ABHD3 ABHD4 ABTB1 ABTB2 ACACB ACAP1 ACBD4 ACE ACO2 ACP6 ACSM3 ACSS1 ACVR1B ACVR2A ADGRE2 ADRM1 AFG1L AGAP2 AGFG2 AHNAK AHSA1 AIFM2 AIM2 AKAP5 AKAP7 AKR1C3 ALDH3B1 ALDH5A1 ALDOA ALS2 ANAPC10 ANKLE1 ANKRD39 ANTXR2 ANXA2 ANXA7 AP4B1 APOBR APOL1 APOL2 APOLD1 APTX ARHGEF12 ARHGEF39 ARHGEF9 ARRB1 ARSG ASB2 ASF1A ASPH ATAD3B ATF3 ATF4 ATG4A ATL1 ATM ATP12A ATP2A3 ATP6V0A1 ATP8A1 B3GNT8 B4GALNT1 BAG3 BATF BATF3 BBS10 BBS2 BCL2L1 BCOR BDH2 BEND4 BICRAL BLOC1S2 BMI1 BMPR2 BRF2 BRIP1 BSCL2 BSDC1 BYSL C11orf21 C11orf68 C16orf54 C3 C3AR1 C9orf72 CA5B CACYBP CALHM2 CAMK2G CAPN12 CAPS2 CARF CASS4 CASTOR1 CBR3 CBX5 CCDC28B CCDC32 CCL1 CCL13 CCL3L3 CCNF CCNK CCR1 CCR2 CCT3 CCT4 CCT5 CD200R1L CD274 CD44 CD70 CDCA7 CDKN1B CDKN2B CEBPE CEP126 CEP170B CEP68 CERCAM CHAC1 CHORDC1 CIT CITED2 CLIC3 CLPB CLTB CMTM3 COQ2 COX18 COX19 COXFA4L3 CPNE7 CR1 CREB3L4 CREM CRIM1 CRISPLD1 CRY2 CSF2 CSNK1G2 CTDSP1 CTDSP2 CTH CTSD CXCL1 CXCL10 CXCL8 CXXC5 CYB5R1 CYP27B1 CYP7B1 DAP3 DAPK2 DCBLD1 DCP1A DDIT3 DEDD2 DENND5A DESI1 DGKZ DLL1 DNAH17 DNAJA1 DNAJA4 DNAJB1 DNAJB4 DNAJB6 DNAJC2 DNAJC5B DNPEP DNTTIP2 DOLPP1 DRC4 DUSP28 DUSP7 DYNC1I1 E2F6 EBPL ECPAS EDARADD EEF1AKMT3 EEIG1 EID3 ELK3 ELMO1 ELOA ENC1 ENGASE ERI3 ERO1A ESYT1 ETV7 EVI2A FAM117B FAM120C FAM131A FAM219A FAM220A FAM227B FAM241B FAM8A1 FANK1 FASTKD5 FBXO30 FCMR FEZ1 FGFR1 FGL2 FKBP4 FLI1 FLOT2 FLVCR2 FOSL1 FTH1 FTL FTSJ3 FUZ FZD3 GABARAPL1 GBP1 GBP3 GBP4 GCLM GLA GM2A GNG2 GPATCH3 GPR155 GPR19 GPSM2 GRK2 H1-10 H2AC25 HAPLN3 HDAC5 HILPDA HMOX1 HMSD HPGD HS2ST1 HSD3B7 HSP90AA1 HSP90AB1 HSPA13 HSPA4 HSPA4L HSPA5 HSPA6 HSPA8 HSPA9 HSPB1 HSPD1 HSPE1 HSPH1 HVCN1 ICAM1 ICOS IDE IFFO2 IFNAR2 IFNG IKZF2 IL13 IL15RA IL16 IL22 IL33R IL5 IL6 IL7 IL7R INAFM2 ING2 IPCEF1 IQSEC1 IRF2BP2 ISG20 ITGA1 ITGA2 ITGB1 ITPKB JMJD6 JUN JUP KBTBD3 KBTBD8 KCNN4 KDM1B KIAA0319 KIAA0825 KLF12 KRT7 LAIR1 LARP4 LEF1 LFNG LGALS8 LIMD2 LIN54 LINS1 LMO4 LNPK LONP1 LOXL4 LPAR5 LPCAT4 LRRC45 LTA LTB4R LY96 LZTS2 MACO1 MAFG MAML3 MAP3K8 MAPK6 MAPRE3 MBLAC2 MBOAT2 MBOAT7 MCOLN2 MCUB MED31 MFSD2A MICB MILR1 MIS18BP1 MLC1 MLLT11 MLLT3 MOSPD3 MPHOSPH10 MS4A2 MSC MSRB1 MT1X MT2A MTCL2 MXD3 MYADM MYC NAA25 NAB1 NAB2 NADK2 NAP1L2 NAPB NFE2L3 NFKBIA NFKBIZ NHLRC4 NLRP1 NMT1 NMT2 NMUR1 NOL3 NOL4L NOLC1 NPC1 NPLOC4 NQO1 NQO2 NRIP3 NRROS NSFL1C NUDC OASL ODAPH ORAI3 ORC3 ORC6 OSER1 OSGIN1 OTUD5 P2RX5 P4HA2 PACS1 PALLD PAN2 PAQR8 PBXIP1 PCMTD2 PCYOX1L PCYT1A PDCD4 PDE4A PDE7B PDRG1 PEAK3 PECR PELO PFDN4 PGF PHF21A PHLDA2 PHTF1 PIGX PIK3C2B PIM2 PIR PITRM1 PLA2G4A PLAA PLCD1 PLOD1 PLPP6 PLXNC1 PMAIP1 PNRC1 POC5 POLI POLR2C POMP POP1 POU2F2 PPID PPM1M PPP1R15A PPP1R16B PPP1R9B PRAM1 PRCP PRDM8 PRDX1 PRR3 PSAT1 PSMA1 PSMA3 PSMA4 PSMA5 PSMA6 PSMB1 PSMB2 PSMB3 PSMB4 PSMB5 PSMB6 PSMB7 PSMC1 PSMC2 PSMC3 PSMC4 PSMC5 PSMC6 PSMD1 PSMD11 PSMD12 PSMD13 PSMD14 PSMD2 PSMD3 PSMD4 PSMD6 PSMD7 PSRC1 PTGR3 PTGS2 PTP4A3 PTPN22 PTPN6 PTRH2 PUS7 RAB37 RAB5IF RABGGTB RAP1GAP2 RASD1 RASGRP2 RBBP9 RBM43 RCAN3 RCSD1 REEP3 REEP6 REL REX1BD REXO2 RGL2 RGS1 RGS16 RHBDD3 RIT1 RNASET2 RNF181 RNF19B RTN4 RWDD2B RXRA S1PR2 SAMD1 SAMD4B SCARB1 SCML4 SDC4 SELENOK SELPLG SEM1 SEMA4C SERINC5 SERPINH1 SESN1 SFXN3 SH2D3C SH3PXD2A SHC4 SIGIRR SIGLEC6 SIRT5 SLAMF6 SLC16A5 SLC25A15 SLC27A1 SLC27A3 SLC29A1 SLC3A2 SLC41A1 SLC43A1 SLC43A3 SLC44A2 SLC67A1 SLC6A9 SLC7A11 SMYD2 SNED1 SNX30 SOCS3 SOD1 SORL1 SPART SPATA12 SPATA7 SPATS2L SPOCK2 SPR SPTBN1 SQSTM1 SRGAP3 SS18L1 SSBP4 ST13 ST6GALNAC4 STARD4 STARD9 STC2 STIP1 STK38 STMN3 STRBP SUN2 TALDO1 TASOR TBC1D10C TBC1D16 TBC1D2 TBC1D2B TBC1D5 TCAF1 TCP1 TCP11L2 TET3 TFG TGFBR3L THAP11 TIFA TIGD2 TIPE2 TIRAP TK2 TLCD1 TM2D2 TM7SF2 TMEM107 TMEM208 TMEM63B TMEM86A TMPRSS6 TMT1A TMX4 TNFRSF10A TNFSF11 TNFSF12 TOMM5 TP73 TRAF1 TRAF4 TRAFD1 TRAM2 TRAPPC2B TRIB2 TRIM8 TRMT1L TTC1 TTC22 TTC9 TTLL1 TUBA1C TUBB2A TUBB6 TXN TXNL1 TXNRD1 UBB UBC UBE2M UBE4B UBFD1 UBQLN1 UBR3 UBXN4 UCHL1 UFD1 ULK3 UNKL UQCC4 USP14 USP46 VASH1 VAT1 VCP VDAC3 VEZT VPS37A VSIR WARS1 WBP1 WDFY2 WDR74 WSCD2 XXYLT1 XYLT1 YPEL2 YPEL3 YWHAG ZBED8 ZBTB14 ZBTB25 ZBTB32 ZC3H12A ZC3HAV1L ZCWPW1 ZFAND2A ZFAND5 ZMYM3 ZNF217 ZNF222 ZNF235 ZNF30 ZNF32 ZNF33B ZNF362 ZNF547 ZNF580 ZNF652 ZNF792 ZNF821 ZNRD2
